Paper: PMC10713516
Gene lists read by software from the paper's tables and supplementary files (Rummagene). Names were converted to human gene symbols, whatever the organism studied; row order is not kept.

Column: 41419_2023_6335_MOESM2_ESM.docx-2-Gene
Caption: μm polyvinylidene fluoride (PVDF) membranes (MilliporeSigma). After blocking with 5% non-fat dry milk for **1**  Supplementary tables and figures
Genes (16): ATP5F1B, ATP5MC1, ATP5MC3, COX15, GABPB1, HOMER3, NDUFA3, OPA1, PAFAH1B3, POLR2M, SLC25A15, SLC25A22, SNW1, TIMM13, TMPO, UQCRC1

Column: 41419_2023_6335_MOESM2_ESM.docx-3-Gene_Name
Caption: μm polyvinylidene fluoride (PVDF) membranes (MilliporeSigma). After blocking with 5% non-fat dry milk for **1**  Supplementary tables and figures
Genes (170): ABCE1, ABCF2, ACACA, ACCSL, ACE2, ACSM3, ADAR, AGO2, ANK2, ANKFY1, ANXA4, AP1G1, AP1M1, AP2M1, ARCN1, ARHGAP21, AURKC, BAZ1B, BCCIP, BHMT, BICD1, BRCA2, BRIX1, C16orf96, CAD, CAMK2B, CDC37, CHD5, CLTA, CPNE7, CPSF7, CPT1A, CSDE1, CSNK2A1, CTTN, CYC1, DCTN2, DDOST, DDX1, DDX23, DDX24, DDX27, DDX47, DDX50, DDX54, DHX36, DHX38, DNAJB11, DNM2, DRG1, EEF1A2, EEF1B2, EHD2, EIF2A, EIF2AK2, EIF3L, ERLIN2, ERP29, ETFB, FARSB, FAT2, FTSJ3, FUBP1, GART, GFPT2, GJD2, GMPS, GNAI2, GSTP1, GTF3C4, H1-4, HDLBP, HOMER1, HOMER2, HOMER3, HSPH1, IPO9, ITPR3, KRR1, LAMA5, LCN1, LMO7, MAGED2, MCM7, MRPL38, MRPL45, MRPS23, MSH6, MTA1, MTMR14, MTREX, MYO6, NARS1, NLN, NOP14, NSUN2, NUCB2, NUFIP2, OAS3, PABPN1, PAFAH1B3, PARP4, PCID2, PCNA, PDCD11, PLA2G4A, POP1, PPM1A, PRDX4, PRPF6, PRPF8, PSD2, PSMB3, PSMC1, PSMD5, PTBP3, PTK2, PTPN1, PUF60, PYGB, RAB15, RB1CC1, RBM14, RBM28, RBM5, RIC8A, RPL29, RUFY2, SART1, SCFD1, SEMG1, SEPTIN8, SLC27A2, SLMAP, SMARCA1, SMC1A, SMCHD1, SNW1, SON, SPTA1, SRP68, SRPK1, SRPK2, SRRT, SRSF9, SSRP1, STIP1, STK24, STT3B, TAF15, TBL2, TMPO, TNS3, TONSL, TOP1, TOP2A, TPM3, TPR, TRIM21, TUBGCP3, UGP2, UPF1, USP7, VN1R5, YBX1, YLPM1, ZBTB2, ZNF207, ZNF26, ZNF326
